Gene lists read by software from the paper's tables and supplementary files (Rummagene). Names were converted to human gene symbols, whatever the organism studied; row order is not kept.

Genes (11): IP6K2, ZSCAN12, BTN3A3, MED27, ABT1, PBX3, JADE2, AK5, PTPRF, SLC17A2, TCF4
Column: tlcr-13-09-2373.nxml-Table_2-Unnamed_9

Genes (14): MAPKAP1, TIE1, YIPF4, MEGF9, PTPRF, FUBP1, DISP2, MAP2K5, ERAP1, ZDHHC5, MEPCE, MTMR2, PBX3, CEP57
Column: tlcr-13-09-2373-supplementary.pdf-9-Unnamed_0

Genes (14): FUBP1, ZDHHC5, CEP57, PBX3, DISP2, MAPKAP1, MTMR2, ERAP1, FAM76B, TMX2, MED19, TRIM38, HYKK, SKOR1
Column: tlcr-13-09-2373-supplementary.pdf-10-Unnamed_0

Genes (9): FUBP1, ERAP1, PRPF6, FAM76B, ZDHHC5, CEP57, SERPING1, DISP2, SEMA6D
Column: tlcr-13-09-2373-supplementary.pdf-11-Unnamed_0

Genes (10): SLC6A3, FAM227B, TNFRSF6B, PRPF6, MEPCE, CEP192, HYKK, FUBP1, DISP2, ERAP1
Column: tlcr-13-09-2373-supplementary.pdf-12-Unnamed_0

Genes (7): C6orf163, NBN, BPTF, HYKK, GMPPB, C17orf58, ASCC3
Column: tlcr-13-09-2373-supplementary.pdf-14-Unnamed_0

Paper: PMC11484728
